Paper: PMC9168140
Source: Rummagene, which extracts columns of genes from supplementary tables. Genes are given as human symbols even where the study used another organism, and not in the table's order.

Column: main.nxml--Biomarker
Caption: that were considered unsuccessful or inconclusive are presented by testing modality and biomarker in **Table 4**  Proportion of Tests With Inconclusive Results by Testing Modality and BiomarkerAny biomarkerALKBRAFEGFRKRASROS1
Genes (5): ALK BRAF EGFR KRAS ROS1
